Paper: PMC11781733
Source: Rummagene, which extracts columns of genes from supplementary tables. Genes are given as human symbols even where the study used another organism, and not in the table's order.

Column: pone.0315394.s026.pdf-0-mis
Genes (6): CIT, TRA, XK, ARIH1, ZMYND10, HAL

Column: pone.0315394.s030.pdf-0-mis
Genes (7): ZMYND10, CIT, HAL, ARIH1, COMMD3, TRA, XK

Column: pone.0315394.s031.pdf-0-mis; pone.0315394.s032.pdf-0-mis
Genes (5): ZMYND10, XK, ARIH1, COMMD3, HAL
